Paper: PMC12602441
Source: Rummagene, which extracts columns of genes from supplementary tables. Genes are given as human symbols even where the study used another organism, and not in the table's order.

Column: fimmu-16-1688181.nxml-Table_1-Regulating_targets
Genes (11): PRKDC, FOXP4, FOXP3, CLIC1, IGF2BP2, MYC, PTEN, FOS, STAT6, COL5A1, IL6
